Paper: PMC7106638
Source: Rummagene, which extracts columns of genes from supplementary tables. Genes are given as human symbols even where the study used another organism, and not in the table's order.

Column: 12983_2020_356_MOESM1_ESM.docx-6-Gene
Caption: with 91.09 billion bases following stringent quality assessment and data filtering (Tables 1 and **S1**)  Additional file 1: Table S1. Illumina sequencing data of the analyzed samples. Table S2. Length distribution and quality metrics of unigenes in L. mandarinus and L. brandtii. Table S3. Functional annotation results for L. mandarinus and L. brandtii transcriptomes. Table S4. Annotated DEGs for L. mandarinus and L. brandtii. Table S5. Significantly enriched GO terms for up- and downregulated DEGs in L. mandarinus and L. brandtii under severe hypoxia. Table S6. Enriched KEGG pathways for up- and downregulated DEGs in L. mandarinus and L. brandtii under severe hypoxia. Table S7. Results of RNA extraction from L. mandarinus and L. brandtii brain tissue. Table S8. RT-qPCR primers for the validation of RNA-Seq data. Table S9. Characteristics of L. mandarinus and L.brandtii samples
Genes (6): EGR1, PER3, SERPINE1, HK1, TIMP3, THBS1
